Source: Rummagene, which extracts columns of genes from supplementary tables. Genes are given as human symbols even where the study used another organism, and not in the table's order.

Genes (5): AMBN, AMELX, ENAM, TFIP11, TUFT1
Column: hhe-0087-0034-s01.docx-6-Table_S7_Enamel_Genes_in_Meta-analysis_Results
Caption: caries (DFT) index. More details regarding data collection are provided in online supplementary Table **S1**  Supplementary data  Click here for additional data file

Paper: PMC9378791
